Paper: PMC10765254
Gene lists read by software from the paper's tables and supplementary files (Rummagene). Names were converted to human gene symbols, whatever the organism studied; row order is not kept.

Column: mmc2.xlsx-t-test_FDR_0_1-T_PG_Genes
Caption: Multimedia component 2
Genes (1464): NUP62, KMT2D, LRRC41, CHCHD3, ERI3, INTS14, ILF2, DAPK3, CLTA, KTN1, DHX29, LIG1, NDUFV2, THRAP3, ALG11, MYO6, LAMA1, MANF, DIS3L2, EGLN1, NEFM, RPS15, HSPBP1, EIF4A1, DAXX, TBC1D5, BPNT1, CDK2, MRPL24, IGFBP1, NT5DC3, FNBP1L, PRKAA1, PPP1R13L, PRKDC, ACYP1, ERP29, LSM4, UIMC1, ABI1, PARVA, PROX1, POP1, UBE2G2, ANK2, UFD1, NAGA, PAK2, WDR5, GTF3C5, EMC7, RPL32, COX6B1, CNPY2, PRR36, NSMCE3, RCC1L, RPL21, KHDRBS2, CSDE1, DHCR7, ZC3HAV1, ICMT, RPS25, C6orf120, KDF1, DNAJC13, AP2S1, ORC3, EIF5, LSR, ZNF687, TMEM63A, DDX39B, MAN2B1, SPIN1, CCDC90B, TKFC, HMGN5, NAMPT, ARL8B, SLC9D1, NEK9, OGT, EXOC4, SRSF4, TGOLN2, CISD2, BRIX1, KIF1A, TMEM177, PIK3R4, ANKFY1, XRCC6, ILKAP, FLYWCH2, DHX30, ACBD3, PRKAA2, CETN3, PUS7, EXD2, SRPK2, OCRL, AKT1, SIRT6, SLIT1, RPL18, EFTUD2, C1QBP, HUWE1, S100A16, UBE2L6, METTL13, BGN, ZWINT, DDX23, PPP2R5D, CHD3, HAUS5, SEC11A, RPL12, CFDP1, SEC23B, VAPB, AP4B1, RIMOC1, LMNB1, PTPRA, DIS3, TMPO, MXRA7, MVK, PRPSAP2, CIB1, DRG2, NCSTN, HLTF, TMEM214, REPS1, OXA1L, AIF1L, MPHOSPH8, ATN1, ARPC1B, NIPBL, MACROH2A2, HERC2, DBN1, WASHC4, ATP5F1C, WARS1, THYN1, METTL3, TBC1D4, ATM, LTN1, EFR3A, HIBADH, ZC3H13, TRAM1, USP3, MYL6, DDX47, PTBP3, LMNA, UQCC1, SLC35F6, MED30, EPB41L1, EIF4EBP1, RIF1, LIMA1, SF3A1, TTC19, BCAM, FZD1, WASF1, PPWD1, RFX5, COA6, SNU13, NDUFS4, RPS4X, RAN, RAB9A, PSME3IP1, HSD11B2, TRRAP, LAMP2, GATAD2B, BSG, ZC3H7A, GNAI1, SMU1, ATRX, ABHD16A, SSBP1, SRSF9, RWDD1, DNAJC2, PTPN6, SCAMP2, PSMB5, KIF21A, ELP1, MPHOSPH10, APTX, WASF3, ENY2, STX10, SDHAF4, CXCL12, THNSL1, SET, FOXJ3, LRRFIP2, ARGLU1, BANF1, CHMP4C, TPD52, GUCY2C, SOS1, RHOT2, STK26, SH3GLB1, TXNDC5, CLCC1, TOP2B, CDCP1, RNF123, SRRM1, HMGB2, FAM120A, NRDC, BYSL, RPS13, SH3GLB2, H4C2, ZMAT2, TOMM20, PAPSS1, SULF2, NSD3, PFKM, TRMT61A, SLIRP, ITGA6, ENPP1, STK11IP, YAP1, SLC60A2, CD99L2, PHLDB2, MRPS31, POLR2A, XPO5, MDN1, LLGL2, SPAG9, NDUFA9, SORBS1, WDR45B, ATE1, TUSC3, CMAS, SRSF1, PES1, MRPL17, MON2, PRKCSH, PGRMC1, TAF10, SNX12, DNAJA3, SPINK1, BORCS8, ZHX2, TMED1, ACAT2, PRKRA, KIDINS220, CIAO2B, CTR9, GUF1, SIRT1, ISCU, TUT1, NDUFS5, ACP1, PIK3C2A, IFIT5, PMS1, EML2, RAB3GAP1, HEBP2, AAMDC, NDUFV3, POLE3, SMARCAL1, PTPN23, RNASET2, GOLGA7, APOA2, BCLAF1, DQX1, GFUS, MLYCD, ACLY, ECE1, NDUFB10, STK38L, PCMT1, AGT, HADHA, LSM3, MAP4K4, ZRANB2, SEC16A, LRRC8A, RALGAPA2, SF3B3, NECTIN3, CAPG, RIDA, TLE5, PNO1, CSNK1D, CYFIP1, UNG, TSC22D1, NUP160, NEBL, ZMYM4, ITGB4, VAPA, ELAC2, POLR2B, CALD1, MRRF, OTULINL, ADO, ADAR, PRP4K, RPS15A, GSKIP, RPS7, PPAT, CAD, DHX57, KLC2, NOP9, C2orf15, AACS, IARS1, INPPL1, GTF2F1, NR3C1, SEC23A, SPTBN2, MT-CO3, RPL18A, RRM1, SRRT, KHDRBS3, ANKRD16, IQGAP3, INTS2, FAAH2, SF3B1, PXMP2, RPL35, MRPS24, CEBPZ, MPZL1, LSM7, PTMS, RRP15, TRIM56, NDUFB7, NSUN5, CROCC, EEF1D, MARVELD2, EXOSC7, TIMM13, PLXNA4, LRRC1, GBE1, SSBP3, NUP42, MROH1, BCL7B, SLU7, SF1, CHD7, GNPNAT1, VPS26C, PSMA5, CAB39, ENSA, FAM114A2, NNAT, DYNC1H1, DHRS13, RPP40, ARMC8, SCP2, LARS2, INTS1, BMS1, SLC25A3, MYO1B, FLAD1, RAD23B, NOP56, IK, SNW1, SURF4, LRBA, IGFBP2, CCNK, LSS, MYO18A, HSBP1, ABCC4, BET1L, SRSF3, EEFSEC, ECHDC3, COX5B, RNF213, SLC12A2, NDUFA2, NOC3L, MRPL49, RNF187, NUCLEOLIN, HNRNPDL, NAT10, PSMD3, ATAD2B, RECQL, DARS1, PLCH1, SYT5, RRP12, DNPEP, PRPF8, GTPBP10, FASN, EXOC6, DAP, POLR1B, SNCA, CALR, RPL10A, EIF4H, CNOT6L, STX6, ATP5F1B, BTF3, TWF1, NIPSNAP3A, RPL4, OSBPL5, ATP13A3, RRS1, NT5C, SLC7A8, PRKCD, NRF1, SKIC8, RBFA, GADD45GIP1, CTNND1, SAMM50, UBFD1, FKBP1B, KRT18, HDGFL2, DHX9, INTS7, BAG3, PELP1, MAP3K7, NOC4L, MALSU1, PSMD12, FTO, GOLPH3L, RPL14, MARS1, SH3BP1, PCID2, TPPP3, ZNF593, PGGT1B, MTMR9, FAM107B, GMDS, PPP1R8, MRPL55, CSTF2, STARD10, MOSPD2, CRYM, S100P, BRD1, CACTIN, AP1G1, HSPA5, NCAPD3, BRD9, ALG1, HOOK3, CEP135, SREK1, EPN2, AP1M1, ZYG11B, VPS72, NFKBIB, SH3GL1, MTIF3, L1TD1, SEC22B, UNC119, RPL37A, SCPEP1, EIF3L, PRIM2, MEIS2, DDRGK1, VPS26A, MAGI1, SBF1, AHCYL1, ABRACL, CKAP4, RPL26L1, DHX37, P4HA1, USP39, TCOF1, PSMB3, SGPL1, TMED4, MRPL41, WDR73, NME3, ABCF3, NOP58, NECTIN2, DERPC, VAV2, LRSAM1, HID1, NDUFS8, PPP1R12A, AGO1, RBKS, SUGT1, RPS3A, CDS2, DNAJC11, HSDL1, RPL27A, CWF19L1, RPL13A, TGFBI, NECAP2, UBR5, MIX23, UQCC4, NOM1, NDRG2, ABRAXAS1, TP53RK, ARHGAP18, SUV39H2, CD58, RPL15, ARF4, NEURL4, HMGN1, GTF2B, SNTB2, HSPA12A, NOVA2, MRPL1, UBXN6, PDE12, AP2M1, MYH14, NUFIP2, PREP, GGPS1, CCNT2, GLO1, PAFAH1B1, AGPAT4, FRG1, VPS36, GTF3C2, NOL6, RNF114, HNRNPH3, BCL7A, NDRG3, CCDC47, S100A13, HACD2, SIN3A, SERPINF1, HMGN3, CIAPIN1, LFNG, RBM10, GUK1, GPKOW, SRPRA, SMIM11, MAP2, FERMT2, SF3A3, LEMD2, BLOC1S1, ABCF2, CLU, MRPS23, KCTD21, LSM8, XPO6, MYO5A, MANBAL, CENPK, DRAP1, CELF3, PLIN3, RBM27, AHCY, BAIAP2, IFT46, ZNRD2, CCDC43, FARP1, DPH7, UBL4A, BLTP3B, MECP2, NDUFB2, ELMOD2, ZZZ3, ETNK1, MPG, SPRYD4, SULT1A1, HDGFL3, CNN2, IPO8, CAPZA1, PPP6R1, TWSG1, TMED5, GNPDA1, CRMP1, RPL19, MRPL4, NARS1, CCDC8, CIBAR1, AK3, PIN4, PACSIN3, CYP2U1, PGM2, DNMT1, ARAF, COPA, DYNC2LI1, NAA35, GLB1, TFRC, RNF170, NUBP1, ZNF830, TKT, RICTOR, CHID1, C1orf35, FAM162A, WASHC2C, RNF25, TLCD4, SPATA33, PPP1R14B, RPS6KA3, PRMT5, TPM1, PGAP4, FYTTD1, PDLIM4, PPCS, PBDC1, NIP7, LARS1, ATP5PD, SMARCA4, DOCK7, SRI, NSFL1C, FUBP1, ODF2, ELMO1, GRB2, SYMPK, DPYSL5, SELENOI, NHP2, RAB11A, TSR1, CALU, EPM2AIP1, TMEM63B, SIGIRR, COA3, RPA3, BRSK2, CAPRIN1, MRPL34, BRD8, RPL7, CAT, ELP2, GEMIN5, EIF2S3, MAT2A, PCP4, S100A11, FKBP9, VIRMA, BLOC1S2, XPO4, LGALSL, CHCHD6, NARS2, ITM2B, RTN4, MAP4K5, POLR1G, EIF3G, GM2A, RRAGA, RSL1D1, FHIP2A, PDCD11, UBE2O, NDUFA7, PYGB, TOMM40L, ABCD3, KLC3, HACL1, PLAA, DHX16, EIF4A2, CLASP1, SCARB2, RAB32, GNA11, DNAAF5, GTF2A1, RTN3, LRPAP1, RAB2A, TAF1C, AP3D1, CMTR1, ATP2A3, FKBP7, WDR18, RNF11, MRPL43, SNRPA1, CUL4A, XPO7, DHX15, ISOC1, PGM2L1, SH3KBP1, CDC42BPB, MARF1, CYB5R1, NDN, RNF181, TGFBR1, DENND3, STIP1, PAK1, RANGAP1, PLS3, PPIF, PRPF38B, EPHX1, MYBBP1A, PYM1, DOCK10, NUDC, COL6A3, MTOR, VANGL1, TDRP, PSMC3IP, NENF, CRYZ, FADS2, RPS19, VPS29, NCAM1, FLII, DAZAP1, SOAT1, PUDP, TASOR, ORMDL3, ERCC2, INTS11, HOOK2, MAPK3, NKAP, RPS6KA1, CEP43, COMMD1, HSPA13, CHMP1A, CTNNB1, CWC15, YAF2, UBR1, CCDC9, SLC25A5, MPHOSPH6, ID1, LSM1, COX5A, DYNLRB1, BCAT2, PPP1R14A, SLC25A13, MTCH2, SMARCA2, SEPTIN10, RSRC2, MTMR14, CDV3, MIMS2, CCS, DDX6, WDR48, SMC2, FASTKD4, H2AC21, PEX11B, GLRX5, RPL27, USP24, ELOB, PPL, SS18, LYRM7, FBXO21, AOC1, CDC23, SCD, PGAM2, SENP3, THEM6, RPS24, RPL3, GNG5, SLC12A7, EIF4G1, SUMO3, RGL2, PRPF39, WDR82, GTPBP3, EEF1A1, SAP30BP, PEX16, OCIAD1, AQR, MEN1, UTP20, PDS5B, MAGED2, POU2F1, XAB2, EPB41L5, RER1, COX19, SNCG, UBAC1, SLC25A11, TRAPPC12, LMF2, VDAC3, LMNB2, USP19, SPAG1, PNP, QPCT, ZFAND2B, RPS11, NOL9, P3H3, AGR3, NCAPG2, PALM, SMARCE1, RRP1B, RPL24, TRIM44, VPS8, PDIA6, MRPL50, HSDL2, LUZP1, DPH1, GMPR2, RPL13, CAMLG, INTS3, PSIP1, EP300, U2AF2, RPS20, PCNP, NUP188, SPC24, RBM28, TFAM, GINS4, HPCAL1, TMSB10, MAD1L1, TRIM25, CSNK1A1, ZNF738, TEX10, ERP44, CTNNA1, DNM2, SWAP70, TSTD1, PHIP, SMAD2, MRPL23, LBR, CANX, ARHGEF4, HSPE1, GRHL2, CUL4B, P4HB, ZNF574, NEDD8-MDP1, RCN2, TECPR1, BRD3, NDUFB8, WDR7, BCL9, EIF3K, PM20D2, RDH10, NDUFS6, BORCS6, CBLL1, CEP250, COL2A1, TRIP10, PEDS1-UBE2V1, SF3B2, RBBP8NL, TPD52L2, COA7, GPALPP1, GTF2E2, LMAN2L, TOMM7, MCU, EIF3J, AGO3, RPL23A, KIN, TXNL1, DENR, C9orf40, AKTIP, SPNS1, FIP1L1, CDK5RAP3, CD99, RPF2, ASCC3, ARSD, MTCH1, BRD4, RPL35A, DPF2, STMN1, RAB3A, MRPL58, KRI1, PPIA, HDAC3, SCO1, C1orf198, TRMT1L, THADA, SSB, VTI1B, HYOU1, RABGGTB, UBE2C, RANBP1, PDHX, TPM3, RWDD4, GMEB2, TSLIG2, FGD3, RPS16, RNASEH2A, NUCB2, SLC27A4, EIF2B4, PSMD1, CHUK, DHCR24, VPS18, CMIP, ADNP, PGD, CISD1, VARS1, RUFY3, ZMYM3, AK2, EVA1A, PAK1IP1, DDX18, CAMK1, CTPS1, EIF2B1, VPS51, CLPTM1L, DDX54, FIG4, RPS9, PAXIP1, TRMT1, MT-CO1, GOLGA5, MTR, HNRNPLL, CUX1, UCHL5, POLR3B, ALCAM, MAP2K6, LLGL1, CDC34, ZC3H18, VPS16, TIMMDC1, MTREX, DRG1, MTA2, RBBP6, DFFB, BACC1, RPP30, SIPA1L1, RBM8A, CLUH, BCL7C, TCEAL5, JPT1, ARB2A, HDAC2, TCAF1, SH3BGRL3, ANAPC7, DDX21, TMED9, VSIR, GRK2, GAR1, HEATR5B, SUPT5H, TNFAIP8, UQCRB, EIF4EBP2, PLRG1, UBL5, COX7C, TAF12, DDC, ADPRS, RPS6, S100A6, EPCAM, PRDX6, PRKACB, RAMAC, FYCO1, TSC22D4, INTS10, TMEM43, GAMT, FAM114A1, JMY, ENAH, MT-CYB, CHD4, AVL9, DROSHA, VAC14, NDUFA5, HEXB, SRA1, KIAA1191, ASCC2, CETN2, GTPBP4, FURIN, SLC12A6, TMEM33, UBE2R2, ARL6, RALGAPB, DHX32, DNAJC9, PRMT1, EPB41, GPR107, RPL8, MYD88, DHX38, MOGS, FAM234A, DDX20, TMOD3, ABCB7, SMPD2, PLD1, BMP1, LANCL2, GLE1, FBL, WTAP, CALB1, DKC1, LUC7L3, ITGB1, ZNF638, VCL, SERPINB1, M6PR, EIF4A3, PDCD7, BAG6, ABCC1, EEF2, MFF, LUC7L2, CYP27A1, CYP51A1, TECR, AP1M2, GDAP1, TARS1, CLTC, GOLT1B, POLR1D, SNRPC, KDM1A, IBA57, GKAP1, PSMD6, PFKL, ATP5F1D, UTP15, NFYC, SERPING1, EBP, S100A10, ACACA, ATG5, NCOA6, SNAPIN, MRPS5, SLC25A4, SV2A, MCM5, SNX13, FAM91A1, URGCP, SRSF10, PGRMC2, MCRIP2, STX8, CIAO1, CTNNBIP1, VPS4A, DNAAF10, EDC4, GLIPR2, POLR1A, AGFG1, DCPH1, GGA3, YARS2, DMTN, DNASE2, FKBP10, RAB24, MYL4, C5orf24, BRK1, SUPT6H, EIF2A, DTX3L, DACH1, EIF3H, RO60, NAXE, TSFM, RPL7A, RPL6, DTNBP1, NDUFB1, CUL7, MYO1D, CLIP2, ODR4, WLS, APOM, PQBP1, MTTP, NSA2, NAGLU, VAT1, CHD2, HTT, TEAD1, CIAO2A, PDE5A, PPIC, CHMP4B, LMAN2, PSME4, MYO18B, STAT5B, TOR1AIP1, TCEA1, HDHD2, MIA2, MAP3K5, MAP2K7, PCCA, HSCB, DCAF13, ARF5, MFN1, CRELD1, CYCS, PENK, NDUFB5, RNASE4, VAMP8, IFT54, PGAP1, PDAP1, ARHGEF16, CARM1, SKIC3, GFRA3, RBBP7, DHX36, SSTR2, PRMT7, DENND4C, EMD, XRCC5, DAP3, NACC1, RPL28, NPTN, RPS23, TXNRD1, RABEP2, ARFGEF1, ARFGEF2, RDH11, PRKCI, P4HA2, COPS3, NRAS, TMEM14C, HTRA2, NCBP3, VASN, ARID2, AUP1, ABCE1, MOV10, PON2, PYCARD, VPS13C, NUP85, YWHAZ, NCDN, SMCHD1, SFXN1, POFUT2, VPS11, SPTY2D1, AP1G2, CUL2, FBXO38, SMARCA1, SELENOM, TXNDC12, PIP4P1, AP2A2, RPL34, FOXA2, HMGB3, MIEN1, NSF, PKHD1, DOCK4, CNOT1, FOXP4, L2HGDH, MRPL33, TBC1D10B, GSR, NDUFAF4, GPX1, RAD1, FXN, TRAPPC3, SUZ12, CAND1, GSTZ1, TCF12, PRPS1, NUDT16L1, CBX3, HP1BP3, FBXW9, GTPBP6, DCAF8, STOML2, TOMM70, NIBAN2, COPG1, EXOC5, CDK6, FKBP11, KLHL29, UTP25, RPS28, NT5C2, BCAS2, PDIA3, HEATR5A, CCDC92, HSP90B1, DDX24, CAPN7, CGGBP1, TRIP4, EIF3M, TMEM11, NOB1, NT5C3B, ITPR3, PSPH, CWC27, STAT3, DNAJB11, APOOL, SLC25A6, INTS6, C5orf22, TAB2, PRPS2, DPH5, RAB11B, SCAF4, RNF214, MED27, CHTOP, ECPAS, ETHE1, ARPC2, NUTF2, MYEF2, LRIF1, ALDH18A1, DNAJC17, MACROH2A1, IFT74, PTGES2, MED24, MYO5C, GNPAT, CCNT1, RRP9, STAT1, DNAJB9, CNPY3, RAB3C, RARS2, DYNC2H1, CMC2, ATP1B3, ANAPC1, ZC3HAV1L, LRCH3, RPL5, ADI1, IPO11, CEP170, QARS1, SMC5, SLC75A1, ARPC1A, RPL10, HSPD1, MRPL15, RPL26, LYSMD2, ITSN2, COQ7, ACIN1, NSL1, PRDX5, SLC12A9, EHMT2, TRAPPC1, SESN1, IDE, MTHFD1L, RAB8B, KCNB2, CBFB, NOC2L
